Paper: PMC7939470
Gene lists read by software from the paper's tables and supplementary files (Rummagene). Names were converted to human gene symbols, whatever the organism studied; row order is not kept.

Column: main.nxml--Unnamed_0
Genes (7): MRE11 ATRIP WRN BLM RAD9A BRIP1 ETAA1
